Paper: PMC8284794
Gene lists read by software from the paper's tables and supplementary files (Rummagene). Names were converted to human gene symbols, whatever the organism studied; row order is not kept.

Column: pone.0253915.s006.docx-0-Genes
Caption: of LRP-1, CD63, and CD82. The nucleotide sequences of the primers are described in **S2 Table**  List of reverse transcription-PCR primers.(DOCX)  Click here for additional data file
Genes (8): ACTA2, CD63, CD82, EGFR, GFAP, LRP1, TIMP1, VIM

Column: pone.0253915.s005.docx-0-Target
Caption: (Millipore, 1:500), β-actin (Abcam, 1:1000), LRP-1 (Abcam, 1:500), CD63 (Millipore, 1:1000), and CD82 (Abcam,1:500) (**S1 Table**)  List of primary and secondary antibodies.(DOCX)  Click here for additional data file
Genes (6): CD63, CD82, LRP1, MMP2, MMP9, TIMP1
